Paper: PMC4356211
Gene lists read by software from the paper's tables and supplementary files (Rummagene). Names were converted to human gene symbols, whatever the organism studied; row order is not kept.

Column: v1.xml-Table_4-Gene_name
Genes (21): AGR2 AHSG ALB ANXA10 APOA2 CALB1 CEL CXCL5 CXCL8 EIF1AY FABP1 FOSL1 FOXG1 HBG1 IGFBP1 KDM5D MGP RETREG1 SFRP1 TF ZIC1
